Paper: PMC11550663
Gene lists read by software from the paper's tables and supplementary files (Rummagene). Names were converted to human gene symbols, whatever the organism studied; row order is not kept.

Column: main.nxml-Table_1-Target_Gene
Genes (6): OGG1 MAPK8 APEX1 XRCC1 CAT SOD1
